Paper: PMC7668614 (part 4 of 7)
Gene lists read by software from the paper's tables and supplementary files (Rummagene). Names were converted to human gene symbols, whatever the organism studied; row order is not kept.

Column: pone.0242384.s070.xlsx-S13-Br-435-to-1oT-435_Up_DN-Gene_Symbol
Caption: cell line with FCs ≤ -1.25 and ≥ +1.25, relative to their 1° tumors (**S13**)  Comprehensive information for proteomics for all six metastatic cell lines that fall within ≤ -1.25 and ≥ 1.25 linear fold change range relative to the primary tumors.(XLSX)  Click here for additional data file
Genes (665): AAMDC ABCB11 ABCB6 ABCB8 ABI2 ABTB2 ACADVL ACAP3 ACO2 ACSF2 ACSS1 ACSS2 ACYP1 ACYP2 ADCK2 AFAP1L1 AGAP3 AGTRAP AHCYL2 AIFM1 AKAP8L ALDH6A1 ALDH7A1 ALYREF AMOT ANKH ANXA11 ANXA7 AP1B1 ARFGAP3 ARFGEF3 ARHGAP12 ARHGAP4 ARMC10 ARRB1 ARSA ASMTL ASPH ATAT1 ATF2 ATG9A ATOX1 ATP5F1D ATP5MC2 ATP5MK ATP5PB ATP5PF BACC1 BAG3 BAG4 BAIAP2L2 BANF1 BCAM BCAP31 BCKDHA BCL2L13 BDH1 BECN1 BIN1 BLTP2 BRD3 BRMS1L BSDC1 BTN3A2 C19orf53 C1orf174 C1orf52 C9orf78 CAAP1 CADM4 CALCOCO1 CALM2 CAST CAT CAV2 CAVIN1 CAVIN3 CBFA2T2 CBX1 CBX8 CCDC117 CCDC82 CCDC91 CCDC9B CCK CCNL1 CD58 CD59 CD9 CDC42EP1 CDC42SE2 CDIPT CDKN2AIP CDR2L CDYL CERS5 CFAP36 CFDP1 CGREF1 CHCHD10 CHCHD2 CHCHD6 CHD2 CHID1 CHMP1A CHTF8 CIRSR CKAP4 CLIP2 CLOCK CLTA CLTB CMC2 CNPY3 COA1 COL9A1 COQ8A COQ9 CORO1A COTL1 CPNE1 CPQ CRIP2 CRK CROCC CRYAB CSRP2 CT45A10 CTBS CTDSPL2 CTSB CTSH CUTA CUX1 CWC15 CWC27 CYBC1 CYCS CYP27A1 CZIB DAD1 DBI DBN1 DCAF8 DCTN3 DCXR DDX50 DDX59 DGKD DHODH DHRS2 DIP2C DLG1 DLST DNAJB2 DNAJB4 DNAJB6 DNAJC6 DNASE1L1 DPAGT1 DPP7 DRAP1 DSG2 DYM EIF4A2 EIF4EBP1 EIF4G1 ELOB ELOF1 EML2 ENO3 ENSA EPN1 EPN2 EPS15 EPS15L1 ERGIC1 ERGIC2 ERO1A ERO1B ESD ETFA ETFDH EVI5L F2RL1 FAF1 FAM107B FAM133A FAM135A FAM168A FAM177A1 FAM234A FAM234B FAM241A FBXW9 FDX1 FDXR FHIT FHL1 FIS1 FKBP14 FKBP4 FKBP7 FLNB FOXA2 FOXJ3 FOXK2 FSD1 FTH1 FUT8 G3BP2 GAA GABARAPL1 GANAB GATD3 GBP2 GCDH GGA3 GGH GGT7 GHITM GLB1 GLRX GLRX5 GLS GLUL GM2A GOLGA5 GPALPP1 GPC6 GPR107 GPR155 GPRIN1 GRPEL1 GSN GSTM3 GTF2E2 GUK1 GYG2 H1-0 H1-10 H2AX H2AZ1 H3C7 H4C1 HACD2 HADH HAGH HAX1 HDAC3 HDGF HDGFL2 HDGFL3 HEBP2 HECW2 HIBADH HIBCH HIF1A HIKESHI HLA-DRA HLA-DRB5 HLA-E HMCES HMGA1 HMGB1 HMGB2 HMGN1 HMGN2 HMGN4 HMGN5 HNRNPA1 HNRNPA2B1 HNRNPD HNRNPH3 HOMER1 HPCAL1 HSPA1A HSPB1 HSPBAP1 HSPE1 HSPH1 HTRA1 HTRA2 ICAM5 IDH2 IDS IFFO2 IFI30 IFT81 IGF1R IGF2BP1 IGF2BP2 IL6R IMMT ING1 INIP INSR IRF2 IRGQ IRS1 ISCU IST1 ITGA1 ITSN2 IVNS1ABP JMY JPT1 JRK KDM4C KHDC4 KHDRBS3 KIAA1191 KIF3B KRT8 KSR1 KYAT1 L1CAM LAMTOR3 LAMTOR5 LDAF1 LEMD2 LGSN LITAF LMCD1 LMNA LONP1 LPCAT4 LSM11 LYAR MACROD1 MACROH2A1 MACROH2A2 MAF1 MAGI1 MAN2A2 MANBA MAOA MAP1A MAP3K3 MAPT MARF1 MBOAT2 MBP MCFD2 MDC1 MDH2 MECP2 MEF2D MFAP1 MFSD12 MFSD6 MGST3 MIF MINDY1 MLEC MLPH MORC2 MOSPD3 MSRB2 MT-ATP6 MT2A MTA1 MTERF3 MTFR1L MTX2 MVP MYL6B MYO18A MYO9A NASP NAXE NBDY NCBP2 NCOA1 NCOA7 NDRG1 NDUFA12 NDUFAB1 NDUFAF2 NDUFAF7 NDUFB11 NFIX NFKB2 NHERF1 NHERF2 NIPAL3 NKAPD1 NNT NOC4L NOLC1 NOP2 NPC1 NQO1 NRDE2 NSMCE4A NUDT5 NXN OASL OGFOD3 OR6C65 ORAI1 OSBPL2 OSBPL6 OSTC PAGE2B PALM2AKAP2 PANK4 PARP2 PBXIP1 PC PCCA PCCB PCIF1 PCNP PCYOX1 PDAP1 PDCD4 PDCD5 PDE1C PDIA4 PDIA6 PDLIM3 PDXP PEF1 PEX1 PFDN1 PGK1 PGPEP1 PHAF1 PHF12 PHLDB2 PIGG PIGO PIKFYVE PITPNC1 PJA2 PKIG PLA2G4A PLEC PLIN2 PLIN3 PLOD3 PNISR PNKD PNPLA2 PODXL2 POFUT2 POLG2 POMK POU2F1 PPA2 PPIP5K1 PPP1R2 PPP1R21 PPP1R9B PPP2R5D PREX1 PRKAR2B PRKCA PRKCZ PRKD2 PROCR PROSER2 PRPF38B PRPF39 PRPF4 PRR3 PRRC2C PSIP1 PTDSS1 PTGES2 PTGR2 PTMA PTMS PTPRE PTPRF PTPRK PYCR1 RAB11FIP5 RAB3A RAD21 RAD23A RAMAC RAP1A RBFOX2 RBMXL1 RBSN RCN1 RCN3 RCOR1 RCOR3 RIN3 RMDN3 RNF10 RNF2 ROMO1 RRAS RRAS2 RSF1 RSRC2 RTN4 RYBP S100A1 S100A11 S100A13 S100A4 S100A6 S100B SAP130 SAP30L SAV1 SCAF11 SCARB2 SCML2 SCRN2 SDHA SDHAF4 SDHB SEL1L SEMA3C SENP3 SERGEF SERPINA3 SERPINH1 SETD7 SGCE SGTB SH3BGRL3 SH3KBP1 SIAE SIL1 SIN3A SLC25A10 SLC2A13 SLC2A14 SLC30A5 SLC30A9 SLC48A1 SLC4A7 SLC67A1 SLC6A6 SLC9A7 SMARCC2 SMNDC1 SNRNP27 SNRNP35 SNRNP48 SNRPA SNRPB2 SNRPC SNRPF SNW1 SNX1 SNX9 SOD1 SOD2 SORBS1 SORBS2 SPANXA2 SPARC SPIN2A SREK1 SRFBP1 SRP9 SRSF4 SS18 SS18L1 SSBP2 SSBP3 SSBP4 SSR3 STAT5B STIP1 STK3 STMN1 STRBP SUGP2 SUN2 SURF1 SYNM SYNPO SYP SZRD1 TADA1 TAF8 TANK TBC1D8 TBCA TCEA1 TCEA2 TCEAL3 TCOF1 TFEB TFG TGFA THEM6 THYN1 TIMM13 TIMM17B TIMM8A TIMM9 TKT TM7SF3 TMEM123 TMEM179B TMEM181 TMEM205 TMEM68 TNIK TOM1L2 TOMM22 TOMM70 TPD52 TPI1 TPM3 TPM4 TPST2 TRAM1 TRERF1 TRIP10 TRPS1 TRPT1 TSPAN13 TSPAN14 TSPAN31 TUBGCP6 TUFM UACA UBAP2L UBE2E3 UBE2G1 UBXN7 UNC119B UNC93B1 UPRT UQCR10 UQCRHL VIPR1 VKORC1 VKORC1L1 VPS13A VPS8 VWA5A WDFY3 WDR83 WRNIP1 WTAP WWC3 XPO6 YBX3 YKT6 YWHAE YWHAG ZBTB4 ZDHHC3 ZFAT ZHX3 ZKSCAN1 ZKSCAN8 ZNF318 ZNF516 ZNF592 ZNF609 ZNF691 ZNF771

Column: pone.0242384.s070.xlsx-S13-Br-435-to-1oT-435_Up_DN-Gene_Symbol_1
Genes (1178): A1BG A2M AACS AAMP AAR2 AARS1 ABCC2 ABCD4 ABCF2 ABCF3 ABHD3 ACAD8 ACAT2 ACP1 ACP5 ACTN1 ACTR10 ACTR6 ACVR1 ADAT1 ADCY3 ADGRF5 ADGRG6 ADK ADPRS ADSL AEBP2 AFF1 AFP AGTPBP1 AHCY AHSG AIDA AIP AK9 AKAP11 AKR1A1 AKT1S1 AKT2 ALB ALDH16A1 ALDH1L2 ALG1 ALG5 ALKBH4 ALKBH8 AMBRA1 AMDHD2 AMMECR1L ANAPC1 ANGEL2 ANKFY1 ANKRD40 ANKRD52 ANKS1A ANKUB1 ANXA2 ANXA6 AP1AR AP1G2 AP4B1 APEX2 APOA1 APOB APOBEC3B APOBEC3C APOE APOL2 ARHGAP1 ARHGAP10 ARHGAP12 ARHGAP18 ARHGDIA ARHGEF10 ARHGEF11 ARMC6 ARMC9 ARMCX5 ARNT ARPC2 ASF1A ASNS ASNSD1 ASPHD1 ATAD1 ATAD2 ATAD5 ATF7 ATG2B ATM ATP6V1C1 ATP7B ATR ATRIP ATXN10 AURKA AXL AZI2 B4GALT3 B4GALT5 BACH1 BAG1 BAG2 BAIAP2L1 BAZ1A BAZ1B BCCIP BCL2L12 BCL7A BCL9 BLTP1 BNIP2 BNIP3L BRAP BRAT1 BRCA2 BRD7 BRD9 BRF1 BROX BTBD1 BUB1 BUB1B BYSL BZW1 BZW2 C12orf43 C19orf33 C1GALT1 C3 C5orf22 C8orf33 CACNA1E CAD CALML5 CAMK2B CAPN7 CARNMT1 CASKIN2 CASP2 CASP3 CASP4 CASP6 CASP8 CAVIN2 CBFB CBR3 CCDC14 CCDC186 CCDC88C CCDC97 CCNDBP1 CCPG1 CCT3 CCT4 CCT5 CCT6A CCT7 CCT8 CCZ1 CDA CDC123 CDC20 CDC25B CDC34 CDC37 CDC42 CDC42SE1 CDC45 CDC6 CDCA2 CDCA7L CDCA8 CDH11 CDK4 CDK5RAP1 CDK6 CDKAL1 CDSN CENPE CENPF CENPI CEP152 CEP192 CEP290 CEP55 CEP72 CERT1 CFAP100 CFAP20 CFAP410 CGAS CHAC2 CHD1L CHD3 CHEK1 CHM CHST11 CHST14 CIP2A CIRBP CIT CLEC3B CLK1 CLPB CLPTM1 CLSPN CLUH CNBP CNP CNTROB COG8 COL1A1 COPB1 COPG1 COPS2 COPS3 COX7A2L CPNE8 CRNKL1 CROT CRYBG3 CRYZL1 CSDE1 CSE1L CSF2RA CSGALNACT2 CSNK1A1 CTAG2 CTNNAL1 CTNNBL1 CTSS CTTNBP2 CUL1 CUL2 CUL4A CUL5 CYP51A1 CYRIB CYTH3 DAAM1 DAP3 DARS1 DCAF15 DCBLD2 DCK DCPH1 DCT DCTPP1 DCUN1D3 DDAH2 DDRGK1 DDX11 DDX19A DDX28 DDX3X DDX43 DDX5 DDX56 DDX60 DHFR DHX34 DHX35 DHX36 DIAPH3 DIMT1 DIS3 DMKN DNAAF5 DNAJB12 DNAJC3 DNAJC9 DNM1L DNM2 DPH2 DPP3 DSC1 DSG1 DSP DTL DTWD1 DTX3L DUS3L DUSP11 DUT DXO DYNC2I1 DYNLT1 EBAG9 ECD ECHDC1 ECT2 EDIL3 EEF1A1 EEF1A2 EEF2 EIF1 EIF2A EIF2AK3 EIF2B1 EIF2B3 EIF3E EIF3L EIF4A1 EIF4H ELL2 ELMO2 ELOVL2 ELP1 ENDOG ENO1 EPHA3 EPS8 EPS8L2 ERAP1 ERAP2 ERBB2 ERCC6L ERF ERP44 ESCO2 ESPL1 EVI2B EXOC4 EXOC5 EXOC7 EXOC8 EXT2 EZH2 F13A1 F2 FABP5 FADS2 FADS3 FAM111A FAM111B FAM50A FANCD2 FANCI FAR1 FASN FASTKD2 FASTKD5 FAT1 FBLIM1 FBLN1 FBXL6 FBXO11 FBXO3 FBXO38 FBXO9 FBXW11 FDFT1 FDPS FEM1A FGA FGB FGG FHL2 FHOD3 FIGNL1 FITM2 FKBP9 FKBPL FLG FLG2 FLNA FMN1 FN1 FNIP1 FOSL1 FOXD3 FPGS FRMD8 FSAF1 FSCN1 FUCA1 FYN FZD1 FZD8 GALE GALNT10 GALNT3 GALNT5 GC GCFC2 GCLM GDE1 GDI2 GEMIN4 GET4 GFPT1 GIPC1 GIT2 GJB1 GLMP GLT8D1 GMEB1 GNA13 GNL2 GNL3L GNPAT GNPDA1 GOLGA1 GOLIM4 GOLM1 GOLM2 GOLPH3 GPM6B GPT2 GPX8 GRWD1 GSS GSTO1 GTF3C3 GTPBP10 GTSE1 GXYLT1 HAPLN1 HARS1 HAT1 HAUS7 HBA2 HBB HEATR1 HELLS HELZ2 HERC5 HERC6 HGF HK2 HLA-B HLA-F HLCS HMGCS1 HNMT HNRNPR HOXB7 HRNR HS2ST1 HS6ST1 HSDL2 HYI HYOU1 IDE IFIH1 IFIT2 IFIT3 IFIT5 IFRD1 IFT88 IGF2 IGF2R IL17RA IL18 IL6ST ILK IMP4 IMPDH2 INCENP ING3 ING5 INTS11 INTS8 IPO11 IPO4 IPO5 IPO7 IPO9 IQGAP3 IRF7 IRF9 ISG15 ISG20 ISYNA1 ITGA6 ITIH1 ITIH2 ITIH3 ITIH4 ITPA JADE2 JAK1 JAK2 JTB JUP KANSL2 KANSL3 KAT2B KATNB1 KBTBD4 KCNQ5 KCTD10 KCTD3 KCTD5 KDM2B KDM3A KDM4A KEAP1 KIDINS220 KIF11 KIF15 KIF18A KIF18B KIF1B KIF20A KIF20B KIF24 KIF2B KIF4A KIFBP KLHDC4 KLHDC9 KMT2C KNG1 KNTC1 KPNA1 KPNA2 KPNA3 KPNA6 KPNB1 KPRP KRT1 KRT10 KRT14 KRT16 KRT17 KRT2 KRT5 KRT6A KRT6B KRT77 KRT78 KRT80 KRT81 KRT9 L3HYPDH LACTB2 LAMA4 LANCL2 LARP4 LCMT2 LCP1 LDLR LGALS7 LIG1 LIMA1 LIMK1 LIN37 LIPA LIX1L LMAN2 LMBR1 LMF2 LPCAT1 LPIN1 LPXN LRPPRC LRRC14B LRRC63 LRRFIP1 LRTM3 LSM2 LTBP1 LTF LTV1 LY6K LYN LYZ LZTR1 LZTS1 MACO1 MAD1L1 MAGEA1 MAGEA3 MAGEA6 MAP3K1 MAP4K4 MAPK14 MAPK3 MAPKAPK2 MAPKBP1 MARCHF7 MAT2A MBLAC1 MCAM MCAT MCC MCL1 MCM10 MCOLN1 MED19 MED4 MELK MELTF METTL13 MID1IP1 MINPP1 MIS18BP1 MKI67 MKNK1 MLKL MMS19 MOCS3 MORC3 MPZL1 MROH1 MRPL10 MRPL13 MRPL16 MRPL17 MRPL22 MRPL27 MRPL37 MRPL38 MRPL39 MRPL4 MRPL44 MRPL50 MRPS15 MRPS16 MRPS2 MRPS22 MRPS23 MRPS24 MRPS25 MRPS26 MRPS27 MRS2 MS4A14 MST1R MSTO1 MT-ND5 MTF1 MTG2 MTHFD2 MTHFS MTO1 MTR MTRR MUCL1 MX1 MYC MYO1D NAA25 NAA35 NAA40 NABP1 NAGLU NARF NAT1 NAV2 NBN NCAPD3 NCAPG2 NCAPH NCF2 NCKAP1 NCOA4 NCOA5 NDC80 NDOR1 NDUFA10 NDUFA5 NDUFA8 NDUFAF5 NDUFS3 NDUFS8 NEIL2 NEK4 NEK9 NELFB NELFE NEO1 NEU1 NFE2 NIBAN3 NIN NLN NOB1 NOCT NOG NOPCHAP1 NPM1 NRDC NRP1 NSA2 NSD2 NSDHL NSL1 NSMAF NUB1 NUDT4 NUP93 NVL OAS1 OAS2 OAS3 OBSL1 OCIAD2 OFD1 OGFOD1 OGFRL1 OGT OTUD7B OVCA2 P4HB PALLD PANK2 PARP10 PARP12 PARP14 PARP8 PARP9 PAXIP1 PBK PCDH1 PCLAF PCM1 PCNA PCNT PDCD2 PELO PGGT1B PGP PHC3 PHF23 PHRF1 PIEZO1 PIGA PIP5K1A PIR PKMYT1 PKN1 PLCH1 PLD2 PLEC PLEKHA4 PLEKHA5 PLEKHB2 PLEKHG4 PLG PLK1 PLOD2 PLPP3 PLS1 PLS3 PLSCR1 PLXNA2 PMVK PNO1 POGLUT3 POLA1 POLA2 POLE POLE2 POLR1A POLR1B POLR1D POLR1F POLR2C POLR2I POLR3C POLR3G POMGNT2 POP1 POP4 POR PPDPF PPFIBP1 PPP1CA PPP1CB PPP2CA PPP2CB PPP2R5A PPP2R5E PPP6C PRDX4 PREPL PRIM1 PRKACA PRKACB PRKAG1 PRKAR1A PRMT1 PRMT2IP PRR4 PRRC2C PRSS1 PRXL2C PSAT1 PSMA1 PSMA7 PSMC2 PSMC3 PSMC5 PSMC6 PSMD11 PSMF1 PTGES3L-AARSD1 PTX3 PUDP PUS7L PWP1 PWWP2A PYGB PZP QSER1 QTRT1 R3HCC1 R3HCC1L RAB18 RAB3IL1 RAB7A RABEPK RABGGTA RAD1 RAD18 RAD51AP1 RAD54B RALGPS2 RANBP10 RANBP6 RANGAP1 RAP1GDS1 RASA2 RASA3 RASAL2 RASEF RBBP9 RBIS RBL1 RBM3 RBM38 RBM45 RENBP RERE RETSAT RFC3 RGPD6 RHPN2 RIGI RINT1 RIOK1 RIOK2 RIPK2 RLF RLIG1 RMI1 RMP64 RNASEL RNF130 RNF14 RNF185 RNF220 RNF25 ROR1 RP2 RPL10A RPL13A RPL26L1 RPL39 RPL7 RPL7L1 RPLP0 RPP25L RPP30 RPS11 RPS13 RPS15A RPS16 RPS17 RPS3 RPS5 RPS6KA4 RPUSD1 RRAGA RRM1 RRM2 RTKN RXRG S100A7 S100A8 S100A9 SAAL1 SACK1D SACK1G SAFB SAMD9 SAMD9L SAMHD1 SAR1A SARAF SBDS SCD SCFD1 SCRN3 SDC4 SDCBP SDF4 SDHAF3 SEC14L2 SEC23B SECISBP2L SELENOK SELENOS SENP6 SENP7 SERPINB2 SERPINB8 SERPINB9 SERPINC1 SERPIND1 SERPINE2 SET SETX SFN SGF29 SGK3 SGO1 SH3BP5L SH3GLB2 SHCBP1 SHISA2 SHKBP1 SHQ1 SIMC1 SIRPA SIVA1 SKA3 SKI SKIC3 SLC11A2 SLC12A2 SLC19A1 SLC1A5 SLC20A1 SLC23A2 SLC29A1 SLC30A1 SLC31A1 SLC35B2 SLC35C1 SLC35E3 SLC38A1 SLC38A2 SLC39A14 SLC3A2 SLC43A1 SLC43A3 SLC4A2 SLC52A2 SLC5A4 SLC6A8 SLC7A11 SLC7A5 SLF2 SLFN11 SLFN5 SLX9 SMAD2 SMARCA1 SMARCAD1 SMG5 SMPDL3A SMURF2 SMYD2 SMYD3 SMYD4 SMYD5 SNUPN SNX10 SNX12 SNX17 SNX5 SNX6 SOAT1 SOX13 SOX6 SP110 SPATS2L SPECC1L SPPL2A SPRED2 SPRYD4 SPRYD7 SPTBN1 SQSTM1 SRPX SRSF5 SRSF8 SSH3 ST3GAL4 ST3GAL5 ST3GAL6 ST7 STAT1 STAT2 STAT3 STK25 STK38 STX18 STXBP3 STXBP4 SUCO SUMF1 SUMF2 SUMO2 SUZ12 SWAP70 SYDE1 SYNE1 SYNE3 TAB2 TACO1 TAOK2 TARS1 TAX1BP3 TBC1D16 TBCD TBK1 TCAF1 TCAF2 TCF25 TCP1 TDRD6 TDRD7 TECPR1 TEKT4 TELO2 TEX30 TF TFE3 TFRC TGFB1I1 TGS1 THADA THBD THOP1 THUMPD3 TIGAR TIMELESS TIMP1 TIMP3 TIPIN TK1 TLK1 TMEM101 TMEM135 TMEM165 TMEM171 TMEM237 TMEM259 TNIP1 TNPO1 TNPO2 TNPO3 TOPBP1 TOR1B TOR4A TPCN1 TPCN2 TRAF1 TRAF6 TRAK2 TRIM11 TRIM2 TRIM21 TRIM25 TRIM26 TRIM41 TRIM47 TRIO TRIP13 TRIP6 TRMT10C TRMT13 TRMU TRUB1 TSLIG3C TSNAX TSR3 TTC14 TTC27 TTC4 TTI1 TUBGCP2 TWF1 TWF2 TXNDC12 TXNDC15 TXNDC9 TXNL1 TYK2 TYMS UBA7 UBE2C UBE2D1 UBE2F UBE2H UBE2L6 UBE2S UBE2T UBE2W UBE4B UBIAD1 UBL7 UBLCP1 UBR3 UBTD1 UBTD2 UBXN2B UCKL1 UEVLD UGGT2 UHRF1 UMPS UNC13D UNC45A UNG URB2 URM1 UROD UROS USP1 USP11 USP13 USP48 USP54 USP6NL UTP14A UTP20 VARS1 VPS16 VPS33A VPS35 VRK1 VRK2 VSIR WASHC4 WASHC5 WDR19 WDR74 WEE1 WNT16 WRAP53 WWP2 WWTR1 XAB2 XAF1 XIAP XPO1 XPO4 XPO7 YIPF3 YTHDC2 ZC3H7B ZC3H8 ZC3HAV1 ZC3HC1 ZDHHC17 ZFAND1 ZFAND5 ZFP36L2 ZFYVE16 ZMIZ2 ZMYM3 ZNF22 ZNF34 ZNF414 ZNF503 ZNF644 ZNF768 ZNFX1 ZNHIT2 ZNHIT6 ZW10 ZWILCH

Column: pone.0242384.s073.xlsx-S16-Sp-435-to-1oT_Up_DN-Gene_Symbol
Genes (313): ACAP3 ACAT2 ACBD5 ACYP1 ADAM8 ADAMTS1 ADO AEBP2 AHNAK2 ALKBH2 ANTXR1 AP1B1 ARHGEF1 ARID1B ARL13B ARMCX5 ASAP1 ASB9 ATAD3B ATF2 ATF6 ATP13A3 BAG4 BAIAP2L2 BCAM BCAS3 BCHE BCL2L13 BCL7B BLTP2 BRD1 BRME1 BTBD10 C19orf53 C1orf35 C1orf52 CA8 CAAP1 CADM4 CARD8 CARMIL1 CASP14 CCDC50 CCNL1 CDC42SE2 CDC6 CDV3 CENPU CEP135 CEP152 CEP290 CHCHD2 CHRDL1 CMC2 CNBP CNRIP1 COQ6 COX7B CREB3L2 CREBBP CT45A7 DARS2 DBF4 DCAF10 DCT DENND11 DENND2B DHRS2 DIP2C DOCK10 DPH1 DSG2 E2F4 EEF1A2 EHMT2 EIF2B4 EIF4G1 EIPR1 EPHB6 ERF EVI2B EXOG EYA3 FAM107B FAM133A FAM241A FAS FASN FAU FBXO28 FCHSD2 FDXR FGD6 FKRP FLNB FOXA2 FOXD3 G3BP2 GGA3 GJB1 GLRX5 GMEB2 GNB4 GPAT4 GPC1 GPR180 H1-2 H1-5 H2AC19 H2AC6 H2BC26 HAX1 HDAC3 HDAC7 HDGFL3 HMGCS1 HMGXB4 HNRNPD HOXB7 HSPH1 HTRA1 HYOU1 IBTK ICAM5 ICMT IDH1 IFT81 IGF2BP1 IGFBP4 IL6R ING1 ISG20L2 ITGA1 ITSN2 JPT1 KBTBD2 KCTD15 KDM4C KHNYN KMT2D KSR1 KYAT1 LENG9 LEPROT LIMA1 LIMD1 LIMD2 LMBR1 LRRD1 LRRFIP1 LSAMP LYSMD2 MAF1 MAGEA3 MAGED1 MARCKS MAZ MBD4 MED12L MED13L METTL8 MINDY1 MIS18A MIS18BP1 MLPH MLX MRPS18A MSRB2 MTFR1 MTHFR MTMR10 MUCL1 MVD MYO9A NARS1 NDFIP2 NDOR1 NDUFV3 NFIB NFKBIB NGRN NIPAL3 NKAPD1 NOLC1 NRDE2 NUCKS1 ORAI1 P2RX7 PABPN1 PAGE5 PARL PARP2 PAWR PEG10 PFKFB2 PHF8 PIAS1 PIGG PIGO PIR PJA1 PLPP2 POLR1D POLR2F POMK PRKCZ PRKD3 PRPF39 PRPF4 PRR3 PTMA PTPRK RALBP1 RALY RAMAC RAP2B RASEF RBX1 RIN3 RLIM RNF146 RNF167 RPS27A RRP36 RUBCN RWDD4 RYBP S100A13 SAP130 SAP30L SASS6 SCD SDC1 SDHAF4 SEC62 SEPTIN4 SETD2 SFT2D2 SGCE SH3BP5 SLC38A2 SLC39A8 SLC3A2 SLC43A1 SLC44A1 SLC5A4 SLC6A8 SLC7A11 SLC7A5 SMPDL3A SNRPF SNTA1 SOX11 SPANXA2 SPP1 SQLE SS18 SSBP3 SSBP4 STAT5B TADA1 TAF4 TAF5 TAF8 TANGO6 TBC1D17 TEPSIN TFAP4 TFDP1 TFEB TFPI THEM6 TIMM8B TIMM9 TM7SF3 TMEM123 TMEM51 TMEM68 TMSB4X TNFRSF19 TNIK TRAF4 TRIM44 TRIM65 TTC3 TUBGCP5 TYR UBAP2L UBE2E1 UBE2E3 UNC93B1 USP3 USP32 VAMP7 VEZF1 WDFY3 WDR19 WDR83 WEE1 YAF2 YIPF6 ZC3HAV1 ZC3HAV1L ZCCHC4 ZFHX3 ZFP36L1 ZFP64 ZKSCAN8 ZMYM1 ZNF24 ZNF593 ZNF668 ZNF691

Column: pone.0242384.s073.xlsx-S16-Sp-435-to-1oT_Up_DN-Gene_Symbol_1
Genes (597): ABCA3 ABCF3 ABHD15 ABLIM1 ABLIM3 ABT1 ACSL5 ACTN1 ACTN4 ACTR10 ADGRF5 ADK ADSL AIDA AIMP2 AIP AK2 AK4 AK9 AKR1A1 AKR1B1 AKR1C3 ALG2 AMPD2 ANKRD27 ANO8 ANTXR2 ANXA1 ANXA2 ANXA3 ANXA6 AP3S1 APOA1 APOE APOL2 APPL2 ARFGEF3 ARFIP1 ARHGAP1 ARHGAP10 ARHGAP12 ARHGAP24 ARHGEF17 ARSB ASMTL ASPH ATAD1 ATAD3A ATP5F1A ATP5F1C ATP5IF1 ATP5PD ATP7B BAG2 BBC3 BCCIP BCKDHB BCKDK BCL2L1 BCL7A BLMH BLVRA BNIP3 BOD1 BPGM BRAP BRD9 BSCL2 BZW2 C12orf43 C19orf33 C1GALT1 C3 C4B C5orf24 CALR3 CAND1 CAP1 CAPG CAVIN1 CCDC186 CCDC88C CCDC93 CCN1 CCN2 CCNB1 CCT2 CCT3 CCT4 CCT5 CCT6A CCT7 CD74 CD99 CDA CDC37 CDC42SE1 CDCP1 CDH11 CDSN CENPV CEP192 CFAP100 CFAP298-TCP10L CHCHD3 CHD3 CHMP5 CHSY1 CIAO2B CIP2A CLIC4 CLPB CLSTN1 CMBL CMPK1 CMTR2 CNPY4 CNTROB COG3 COG6 COG8 COL13A1 COL1A1 COL4A2 COL6A1 COL8A1 COL9A1 COPB1 COPG1 COPS2 COQ8A COXFA4 CRIM1 CRNKL1 CRYAB CS CSE1L CSGALNACT2 CST1 CTBP1 CTNNB1 CTNNBL1 CTTNBP2 CUL1 CUL5 CUX1 DAP DAP3 DARS1 DCPH1 DDA1 DDAH1 DDAH2 DGKD DKK1 DMKN DNAJC17 DNAJC21 DNAJC3 DNM1L DNM2 DPM1 DPYD DPYSL5 DTWD1 DXO DYNC2I1 ECHS1 EDIL3 EEF1B2 EEF1D ELL2 ELMO2 EML5 ENDOG ENO1 ENO2 ENO3 EPC1 EPHB2 EPS8L2 ERP29 ERP44 ESAM EXOC5 EXOC8 EZR F13A1 F2 F2RL1 FABP5 FADS3 FAF2 FAM111B FAM3C FAM50A FAR1 FARSA FBLIM1 FBP1 FBXO44 FBXW11 FERMT1 FGA FGB FGG FHOD3 FKBPL FLAD1 FLG FN1 FSCN1 FSTL1 G6PD GALE GALNT5 GANAB GBE1 GBP1 GBP2 GC GCN1 GEMIN4 GEMIN8 GFM2 GFPT2 GIPC1 GLRX GLRX3 GNA13 GNAI3 GNPDA1 GOLPH3 GPR158 GPX8 GRB2 GSDME GSS GSTO1 HARS1 HARS2 HBB HEATR1 HEXB HGF HIF1A HK1 HK2 HLA-B HLA-DRA HLA-DRB5 HMGN2 HNMT HOMER3 HOOK2 HOOK3 HRNR HSDL2 HSP90AA1 HSP90AB1 HSPD1 HYI IDH3B IDH3G IFIT2 IFIT5 IGBP1 IKBKG IL17RA INTS8 IPO4 IPO5 IPO7 IQGAP3 IQSEC1 IQSEC2 IRAK2 ISY1-RAB43 ISYNA1 ITIH3 ITIH4 ITPRIPL2 KDM2B KDM6A KIAA1671 KIF18A KIF2B KIFBP KNTC1 KPNA1 KPNA3 KPNB1 KRAS KRT13 KRT17 KRT6A KRT6B KYNU L1CAM LAMA4 LAMB3 LDHA LETM1 LIN37 LOXL2 LPCAT1 LRPPRC LRRC63 LRRC8C LRSAM1 LTBR LTF LYZ MACROD1 MAD1L1 MAFF MAGI1 MAGOHB MAP2K3 MAPK1 MAPK14 MAPK3 MAPRE1 MAPRE3 MCAM MFGE8 MFN2 MIPEP MMP1 MMS19 MOCS2 MOCS3 MROH1 MRPS23 MS4A14 MST1R MT1E MT2A MTF1 MX1 MYBL1 MYO9B MYOF NAA15 NAB1 NCAPG2 NCF2 NCKAP1 NDRG1 NDUFA10 NDUFA5 NDUFA8 NDUFAF2 NDUFAF5 NELFB NET1 NEXN NFE2 NHERF2 NIBAN1 NIPSNAP2 NLN NNMT NOC4L NOD1 NOG NSL1 NSMCE3 NUDC NUP93 OCIAD2 ORC4 OTUD6B P4HA2 P4HB PARP8 PARVA PDCD2 PDE1C PDE6D PDK1 PDLIM4 PFN2 PGAM1 PGAM5 PGK1 PGK2 PHYHD1 PIGA PIGK PIKFYVE PKD1 PKM PKP2 PLBD2 PLCH1 PLEC PLEKHG1 PLG PLIN2 PLS3 PLXNA2 POLR2I POLR3C POMT1 POP4 POR PPIC PPL PPP1CA PPP2CA PPP2R1A PPP2R5E PRDX1 PRDX2 PRDX4 PRDX6 PREX1 PRIM1 PRKACA PRKACB PSMA1 PSMA7 PSMB2 PSMC2 PSMC3 PSMC5 PSMC6 PSMD11 PSME1 PTX3 PYGB PYGL RAB11B RAB6A RABGGTA RALB RANBP6 RBKS RBM45 RCE1 RENBP RFC3 RGL2 RIC8A RILPL1 RNASEL RNGTT RO60 RPL10A RPL13A RPL7 RPL7L1 RRAGD RRAS2 RUSC2 S100A4 S100A7 S100A8 S100A9 SAAL1 SAMD9L SAR1A SCAMP1 SCAMP2 SCFD1 SCO1 SCRN3 SELENOS SENP6 SERPINA3 SERPINB2 SERPINB9 SERPINC1 SERPIND1 SERPINE2 SET SF1 SFXN1 SFXN3 SGTB SH3KBP1 SKI SKIC3 SLC16A3 SLC26A2 SLC31A1 SLC38A1 SLC48A1 SMAD3 SMAD5 SMYD3 SNRNP35 SNRPA1 SNX12 SNX5 SNX6 SORBS1 SPEG SPG7 SPINT2 SPNS1 SPRYD7 SPTAN1 SRP14 SSH1 STIM2 STK38 STON2 STUB1 STX4 SUCLG2 SUCO SUMF1 SUMO2 SUOX SWAP70 SYNE3 SYNPO TACO1 TAGLN2 TATDN1 TBC1D22A TBCD TBK1 TBXAS1 TCAF2 TECPR1 TEKT4 TELO2 TEP1 TFAM TGFBI THBD TIGAR TK2 TLN2 TMEM101 TMEM161B TMEM171 TMEM259 TNPO1 TNPO2 TOR4A TPI1 TRAF1 TRAP1 TRIM16 TRIP13 TRMT10C TSLIG3C TTC4 TTI1 TTL TTN TUBGCP2 TWF1 TWF2 TXN2 TXNIP TYSND1 UBA52 UBE2E2 UBE2I UBE4A UBIAD1 UBLCP1 UFSP2 UGP2 UNC13D UNC45A UPF3A UPRT UROD UROS VN1R5 VPS16 VPS33A VPS35 VPS45 VSIR VTN WASHC4 WASHC5 WNT10B XAB2 XPO1 XPO4 XPO6 XPO7 XRCC6 ZBTB10 ZBTB4 ZFYVE27 ZMAT2 ZNF22 ZW10
